Paper: PMC3797071
Source: Rummagene, which extracts columns of genes from supplementary tables. Genes are given as human symbols even where the study used another organism, and not in the table's order.

Column: pone.0076463.s003.xls-Supplementary_table_1-Unnamed_17
Caption: with Bonferroni-corrected P-value of <3.85×10−3 (0.05/13 independent tests) as shown in Table 2 and **Table S1**  Association study of the 13 selected loci.(XLS)  Click here for additional data file
Genes (10): SMYD3, MAP3K1, PRICKLE2, QDPR, A4GALT, ADCY10, RGS3, PPARGC1A, SOX5, FGFR2
